Source: Rummagene, which extracts columns of genes from supplementary tables. Genes are given as human symbols even where the study used another organism, and not in the table's order.

Genes (11): ALDOA, ENO1, GAPDH, GAPDHS, GPI, HK2, PFKL, PGAM1, PGK1, PKM, TPI1
Column: fcell-09-610683.nxml--Genes
Caption: normalized to that of the control gene 18S. The gene primers used are in **Table 1**  The sequence of primers used in our studyHK2GPIPFKLALDOATPIGAPDHSPGK1PGAM1ENO1PKM2GAPDH18S

Paper: PMC8267526
